Paper: PMC10899210 (part 7 of 25)
Source: Rummagene, which extracts columns of genes from supplementary tables. Genes are given as human symbols even where the study used another organism, and not in the table's order.

Column: 41537_2024_439_MOESM2_ESM.xlsx-Supplementary_Data_File_S8-Unnamed_257
Genes (32): ABHD8, ACKR1, AKR1B1, CFAP77, COL25A1, DRC9, DTNA, DXO, ENKD1, FSCN1, GASK1B, GRIN2B, ITIH3, KDM5D, METTL16, MTERF4, MYO16, NR1I3, NTSR2, PCDHB14, PNMA8B, PRODH, PTGES3, REEP2, RPS17, SHF, SLC25A22, SMARCB1, SMIM12, TEF, TMEM219, ZNF385A

Column: 41537_2024_439_MOESM2_ESM.xlsx-Supplementary_Data_File_S8-Unnamed_258
Genes (34): ADCY5, BCAN, CACNB2, CASQ2, CELA2B, CEP57L1, CIP2A, EFHC1, ELAVL3, ESS2, GLS2, HENMT1, ID2, ID4, ITGB5, KIAA0513, KIAA1958, MPST, MTARC1, NATD1, NTRK2, PIANP, PPP1R16B, RORB, SLC9A5, SNW1, TENM3, TGFB2, TM4SF19, TSPAN2, TTI1, TUBB2A, TUBB3, VPS26A

Column: 41537_2024_439_MOESM2_ESM.xlsx-Supplementary_Data_File_S8-Unnamed_259
Genes (30): ABR, BUD23, C1QBP, CCNA1, CDC25B, CDKN2D, CDSN, CEMP1, CLEC14A, CNTFR, DNAJC11, EFHD1, HSPB8, KCNJ4, LPCAT4, NPY, PAQR7, PDGFB, RAB36, RGS9, S100A4, SCG3, SDC1, SELENOK, SNU13, ST13, TMEM171, TMEM67, TRAF1, YTHDF2

Column: 41537_2024_439_MOESM2_ESM.xlsx-Supplementary_Data_File_S8-Unnamed_260
Genes (33): ABCB6, ARHGAP25, BRSK2, CDC7, CEP19, CLSTN3, COPS3, COPS9, CPLANE2, CRABP1, DAPK1, DUS2, EZH2, GID4, GRIK1, HLA-DQA1, HNRNPH2, INA, JPT1, METRN, NFE2L3, NT5E, PACC1, PNO1, PPP2R3A, SH3GL2, SLC25A22, SPON1, TRAF2, TTR, UBE2NL, WNK3, WNT7B

Column: 41537_2024_439_MOESM2_ESM.xlsx-Supplementary_Data_File_S8-Unnamed_261
Genes (33): ACOT13, ADCY5, AHSP, AUNIP, B4GALNT4, CCL15, DESI2, DNAAF10, DNAJB6, FUT2, HDAC2, HLA-DPA1, INS-IGF2, LCP2, LDLRAD4, LDOC1, LPAR1, MAGEL2, METTL26, MTERF4, NCAM1, PAIP2B, PRKCB, RGS5, SCRT1, SEMA6B, SGCZ, SMIM29, STON2, STX1A, TMCC2, UBE2S, ZNF704

Column: 41537_2024_439_MOESM2_ESM.xlsx-Supplementary_Data_File_S8-Unnamed_262
Genes (32): ADAMTS7, AMZ2, ASPHD1, CMTM5, ELL3, FDX2, GNA15, GPM6B, GRK2, HSPA1L, HSPD1, IGF2BP3, IGIP, ITIH1, KCNH3, KHDRBS2, LOXL1, LRRC10B, MAP1B, MAT2A, MYO19, NANOS1, NR1H2, PHKG1, PPP1R14C, SMIM11, SNCG, SNPH, SOX15, SST, SYT1, WSCD2

Column: 41537_2024_439_MOESM2_ESM.xlsx-Supplementary_Data_File_S8-Unnamed_263
Genes (30): ABAT, CERS1, CTNND2, CYP2C8, DDAH1, ESS2, FAS, FMNL1, GJC3, GPR21, INA, KIF5A, KLHDC8A, LAMP5, MYO6, NOP58, NR0B2, PALD1, PDIA6, PODXL2, REX1BD, ROBO2, SERPINE2, SLC6A1, SRP68, TEF, TMEM219, TRAPPC12, WDR86, ZNF667

Column: 41537_2024_439_MOESM2_ESM.xlsx-Supplementary_Data_File_S8-Unnamed_264
Genes (33): ASGR1, B3GAT1, B4GALNT4, BEND4, CADM3, CCDC82, CDIPT, CHI3L1, CIMAP1D, DIAPH3, EEIG1, ENKD1, GCFC2, GPR162, HOPX, INTS3, LIPE, LIPN, MAP1A, MCRIP2, MLLT1, MRPS25, NAP1L3, OGN, PAK3, PAMR1, PENK, SELENOH, SLC38A9, STS, TEPSIN, TMEM125, WIF1

Column: 41537_2024_439_MOESM2_ESM.xlsx-Supplementary_Data_File_S8-Unnamed_265
Genes (35): AAMDC, ABR, CABYR, CACNG7, CACUL1, CDH12, CNTN2, CORO2B, DIMT1, EEIG1, EFHD2, ESS2, IL33, IRS1, MFSD8, NDUFAF7, PAG1, PHF8, PKD2L1, PLPP2, PRAG1, PRIMA1, PSD2, RRM2, SERPINE2, SEZ6L2, SIM2, SLC12A5, TFPT, THAP10, TLCD5, TMEM259, TTYH1, WWC1, ZCCHC12

Column: 41537_2024_439_MOESM2_ESM.xlsx-Supplementary_Data_File_S8-Unnamed_266
Genes (32): AADAT, AIFM3, B4GALNT4, CBLN4, CPLX3, CSDC2, GAS7, GLIPR2, GLS2, HELLS, HSPA1A, JPH3, KANSL1L, KCNA6, KRTAP8-1, LYVE1, MRPS31, MSC, MT1HL1, MTERF4, PPP1R16B, PPT2, PRKAR1B, SHISA4, SLC6A9, SMN2, SNU13, SPIN3, STAU1, TAMM41, UNC93B1, USP49

Column: 41537_2024_439_MOESM2_ESM.xlsx-Supplementary_Data_File_S8-Unnamed_267
Genes (33): APBA2, B3GAT1, CACNG7, CADM3, CALB1, COA3, CRIP1, CTNND2, DNAJC2, ENKD1, EPB41L1, ESS2, FBXO16, GDF10, KCNH3, KIF27, LDHAL6A, MCM5, MEAK7, MLF1, MYRF, NACAD, NUSAP1, PPP1R16B, RCOR2, RPLP0, RUNDC3A, SEMA5A, SERPINE2, SHROOM2, SIX5, TIMP3, TONSL

Column: 41537_2024_439_MOESM2_ESM.xlsx-Supplementary_Data_File_S8-Unnamed_268
Genes (28): ABCA2, ADAP1, ADGRA2, CEACAM21, CIB1, CPLX1, DCXR, DEPP1, DVL1, FUCA1, HSPA1B, MCAT, METTL26, MLLT1, MTERF4, MYLK2, NEFH, NLRP2, PDE9A, RAP1GAP, SMIM11, SSB, SV2A, SYNE4, SYNGR3, TENM2, TENM3, UNC119B

Column: 41537_2024_439_MOESM2_ESM.xlsx-Supplementary_Data_File_S8-Unnamed_269
Genes (30): CACNB3, CAND2, CBR3, CPNE6, CSTB, DTNA, ESRP2, EVA1B, GPR35, HDAC10, HSPB8, ID4, INTS11, LGALS1, LRATD1, MRPL37, MTERF4, NAE1, NAPRT, NDUFA2, NRCAM, NUDT21, NXPH1, PLPP3, RIMS3, TENM2, TGFB2, TRAPPC13, TSPAN15, USB1

Column: 41537_2024_439_MOESM2_ESM.xlsx-Supplementary_Data_File_S8-Unnamed_270
Genes (29): AP2A2, APOM, ATG16L2, BEX5, CARNS1, CDKN2D, CELF3, COL2A1, CRYGD, DVL2, ERBIN, ESS2, HOXD11, ISG15, MAPT, NCAM2, OLIG1, PLXNB1, POMK, PSIP1, RAP1GAP, RGS12, RHPN1, SFT2D3, SLC25A4, SST, STN1, TCTN1, WSB1

Column: 41537_2024_439_MOESM2_ESM.xlsx-Supplementary_Data_File_S8-Unnamed_271
Genes (33): ADNP2, ARL4D, ASPNAT, BLVRB, CARMIL2, DPH7, FAM111B, FN1, GATM, GFOD1, HAPLN4, KIRREL3, LPAR1, MED7, MTX3, NAA38, PRKACB, PYCR3, RGS11, SEMA6B, SHF, SMIM12, SNPH, SPRY4, STMN4, STX1A, TGFB2, THSD7A, TSPOAP1, URB1, XRCC2, ZBTB18, ZC3HC1

Column: 41537_2024_439_MOESM2_ESM.xlsx-Supplementary_Data_File_S8-Unnamed_272
Genes (35): ADAP1, ARRB2, BOD1L1, BOK, BUD23, C1orf56, CCDC8, CEMP1, COL25A1, COLGALT2, EPB41L1, FFAR2, GPC1, HMGXB3, IGF2BP1, KITLG, KLF10, NFYB, PLPP2, PNMA8B, PRODH, PTBP3, PTX3, RAB37, RASSF2, SLC6A7, TCEAL6, TCF19, TEX264, THUMPD1, UCP3, USP54, VSNL1, ZNF385A, ZSWIM9

Column: 41537_2024_439_MOESM2_ESM.xlsx-Supplementary_Data_File_S8-Unnamed_273
Genes (32): ARHGAP20, ATP5F1D, CALHM4, CEBPB, CNTN1, COLGALT1, CSNK2A2, DAB1, ENC1, GCNT1, GLIS2, GNAO1, GTF3C6, H1-10, KLHL13, LIN28B, LRRC4B, MINDY1, MTERF4, NAP1L1, PRRC2A, RAB37, RNF208, SEMA6B, SLC4A3, SNCA, SYN1, SYNGR3, TMEM147, TMEM38A, VSIG2, ZNF883

Column: 41537_2024_439_MOESM2_ESM.xlsx-Supplementary_Data_File_S8-Unnamed_274
Genes (32): AFAP1L2, ALDH4A1, BTBD8, CHN1, CNP, DEFA6, ELN, GABBR2, GAD1, GCOM1, H1-10, HS6ST2, KCNJ8, LRRC4B, NAPB, NDUFS7, PAPOLA, PHRF1, PLK2, PTN, RAB6B, REEP6, REX1BD, RIBC2, RMDN1, RPF1, SHROOM3, SUSD6, TAMALIN, THAP12, THAP3, TTC9B

Column: 41537_2024_439_MOESM2_ESM.xlsx-Supplementary_Data_File_S8-Unnamed_275
Genes (32): CACUL1, CDKN2D, CENPM, CTSV, EEF1AKMT2, EEF2KMT, EGFL7, ESRP2, FAM171A1, FNDC4, FOXP1, GPR162, ID2, LMO3, LRRC10B, MTARC2, OLFM1, PDZK1, PNRC2, PPP2R2C, PTPRM, RCAN2, SERTAD4, STMN4, SURF1, SUSD6, TF, TMEM74B, TNS2, USP9Y, ZIC4, ZNF829

Column: 41537_2024_439_MOESM2_ESM.xlsx-Supplementary_Data_File_S8-Unnamed_276
Genes (34): ADGRB2, AMIGO3, ANKRD35, CSTB, DNAJC4, DUSP26, EPB41L1, ERO1A, FOXG1, FOXP2, KCNAB2, METTL18, MTARC2, NAP1L5, OPALIN, OR52I2, PHYHIPL, PPT2, RAP1GAP, RND2, SALL3, SELENOS, SEZ6L2, SFXN5, SH3PXD2B, SLC12A2, SMC1A, SMDT1, TAC3, TRAPPC13, VASN, VAT1L, VEPH1, XKR4

Column: 41537_2024_439_MOESM2_ESM.xlsx-Supplementary_Data_File_S8-Unnamed_277
Genes (37): ALDH3B1, BTBD8, C1QTNF4, C1orf115, CEBPD, DPT, FANCF, GRIK1, HDLBP, KCNK1, KLF12, LMO1, MAP3K10, MND1, MPPED1, MTCL1, NELL2, NRSN2, P2RY14, PACSIN3, PAQR6, PCNX1, RFWD3, SF3B6, SIDT2, SPATA33, SSTR5, STIMATE, SUGT1, SYNPO, TAC3, TAFA5, TRMT10B, VAMP1, VXN, YEATS2, ZFP28

Column: 41537_2024_439_MOESM2_ESM.xlsx-Supplementary_Data_File_S8-Unnamed_278
Genes (31): AP5S1, APOE, ATP1B4, C6orf15, EDRF1, EEF1A2, FMNL2, GATM, H4C2, LY6H, MGRN1, MMP24, MPHOSPH8, MT1G, MTERF4, NFATC1, NR2F1, OGFOD3, PCDHB14, PODXL2, PRRT1, RASAL2, SELENOK, SHANK3, SLC27A5, SMN1, SRSF9, SST, SUSD6, TSHZ3, ZFP57

Column: 41537_2024_439_MOESM2_ESM.xlsx-Supplementary_Data_File_S8-Unnamed_279
Genes (34): ADGRA3, ADGRF5, APIP, BHLHA15, BORCS8-MEF2B, CDK1, CHAC1, DIRAS2, DNM1, DTNA, FBLN2, H1-10, HFE, HLA-DQB1, ID2, INTS11, IQSEC3, METRN, NCAPH2, NDUFAF7, OCA2, PCID2, PGAM2, RAMP1, RNF208, ROBO2, RPP25, SELENOH, SH3RF2, SLC18A1, SORBS2, SRGN, TEKT2, TRAPPC12

Column: 41537_2024_439_MOESM2_ESM.xlsx-Supplementary_Data_File_S8-Unnamed_280
Genes (31): APOBEC3G, ARNT2, BLOC1S3, CRIP2, EMX2, HLA-DPB1, IGLON5, LRP3, MIMS1, NPM3, NUF2, NUP58, OR11H6, PARVA, PDE2A, PPP1R18, PPP2R2C, PTPRN2, RARRES2, RIDA, SCP2, SLC6A7, ST3GAL5, SYNPR, TCEAL5, TMEM131L, UBE2T, UFD1, VRK2, WASHC3, WNK3

Column: 41537_2024_439_MOESM2_ESM.xlsx-Supplementary_Data_File_S8-Unnamed_281
Genes (33): ADCY5, AJM1, ATG3, B4GALNT4, CASP4, CHCHD2, CHRNA4, CPLANE2, CRIP2, DOC2A, EHHADH, FGF17, GGT5, HSD17B6, HSPA12A, HTR1A, JPH4, MAP3K10, MFAP3L, NPTX1, NXPH1, PPP1R16B, PTK7, RAMP3, RARRES2, RPS4Y1, SEMA6B, SYDE1, SYNPR, TRIM47, UQCC3, VSTM2A, WDCP

Column: 41537_2024_439_MOESM2_ESM.xlsx-Supplementary_Data_File_S8-Unnamed_282
Genes (34): CHRNA5, COPS9, CRIP2, CRYGD, ERBIN, GABRD, GRIN3A, HDAC11, HSPB8, INAFM1, IRF1, ITPR1, KIFC3, MACROD1, MBNL1, MESP2, MFAP3L, MRPS14, MYO5B, NDUFAF5, NICOL1, NRIP2, OLFM1, PIANP, PLEKHG4, PNMA2, RASAL2, RIDA, RPH3A, RTCB, SYT1, THAP10, UBB, WHRN

Column: 41537_2024_439_MOESM2_ESM.xlsx-Supplementary_Data_File_S8-Unnamed_283
Genes (32): ACADS, C1GALT1C1, CABYR, CDH15, DHX33, GPALPP1, GRAMD2B, HNRNPA1L2, KCNJ9, KCTD9, KIAA1217, L2HGDH, LNP1, MYL5, NDUFAF7, NR4A2, OSBPL5, PDGFB, PNPLA2, RAB40B, RASSF2, RGS5, SELENOH, SELENOT, SERPINI1, SOX2, TM6SF1, TMEM178A, TSPOAP1, UBA7, USP2, ZNF724

Column: 41537_2024_439_MOESM2_ESM.xlsx-Supplementary_Data_File_S8-Unnamed_284
Genes (32): ADRB2, AP5S1, ATP2B2, ATP5PD, BORCS8-MEF2B, CACNG7, CCDC177, CCL23, CDHR2, COL25A1, CSNK2A2, DISP3, DYNC1I1, EFHD2, ETNPPL, EVL, FGF11, HPCAL4, HSPA2, NKX6-2, PCK1, RAB6B, RING1, SCN2B, SLC39A14, SPOCK3, TRAM1, VWA3B, WASF1, WIF1, WIPI1, ZNF667

Column: 41537_2024_439_MOESM2_ESM.xlsx-Supplementary_Data_File_S8-Unnamed_285
Genes (33): BMAL1, BRSK2, CDH16, CHD5, CLIP2, CRLF1, FAM174B, GUF1, HACD3, HDAC11, HERPUD1, HLA-DRB1, IMPDH1, KIAA0513, KIF26A, LMO7, MAP2, MED8, MVB12A, NTMT1, PCDHB14, PRSS3, PSMG3, PTPRN2, ROBO1, RTL10, SH3PXD2B, SLC25A22, SNU13, SSR3, TIMP3, UQCC3, WIPI1

Column: 41537_2024_439_MOESM2_ESM.xlsx-Supplementary_Data_File_S8-Unnamed_286
Genes (37): A2M, ABR, ADGRB2, ARHGAP25, CAND2, CRYM, CSMD1, CXCL14, CYP51A1, DESI2, ERBIN, GALR2, GNAO1, LYPLA2, MED22, NDUFAF7, NOG, OGFOD3, PARD6G, PHF7, PPT2, PRODH, PRRC2A, RAP1A, RTKN, SAMD14, SELENOH, SELENOS, SHC2, SLC25A18, SOX8, SPOCK3, TCEAL2, TENM4, TGFB1I1, TNFRSF19, TNS2

Column: 41537_2024_439_MOESM2_ESM.xlsx-Supplementary_Data_File_S8-Unnamed_287
Genes (38): ABCB1, ADPRM, AIFM3, ANGEL2, BSPH1, C22orf23, CASQ1, CNTFR, CORO2B, DLG2, ECSCR, FOXF2, GRIK3, KLC3, LAMC1, LDHD, LIPH, LMTK1, MAGI3, MED11, METTL26, MLC1, MPDZ, NHSL1, PACSIN3, PCSK6, PHYHIPL, PRKACB, PRODH, RAMP1, RBM34, SLC12A5, SPCS2, TNFRSF19, TPGS1, TSPAN18, WNT7B, ZNF385A

Column: 41537_2024_439_MOESM2_ESM.xlsx-Supplementary_Data_File_S8-Unnamed_288
Genes (32): ADCY6, APBA2, ARHGAP20, BMERB1, CCN1, CDR2L, DDAH1, DUSP4, EPAS1, FGR, FSCN1, H1-10, HIVEP2, HSD11B1L, JCAD, KIF3C, KRTAP20-1, LCN15, MTARC2, MYO1B, PCDH15, PDZK1, PODXL2, PPP1R15A, PRRC1, PYGM, RCAN1, RNF208, RPF2, SMARCD3, TCP11L1, VAPB

Column: 41537_2024_439_MOESM2_ESM.xlsx-Supplementary_Data_File_S8-Unnamed_289
Genes (26): ADPRM, AP2A2, ASPHD1, ASPNAT, BEX5, CLPSL1, EGFR, EPAS1, EPHB6, FKBP1B, GAS1, GOLGA7B, KCNJ5, KIF21A, LMCD1, MAOB, MAPT, NDUFA6, SEMA3F, SHISA6, SMARCA2, SMARCD3, TMEM135, TPD52L1, TSPO, ZNF229

Column: 41537_2024_439_MOESM2_ESM.xlsx-Supplementary_Data_File_S8-Unnamed_290
Genes (33): ABR, ADGRL1, CDC7, CHST1, COL25A1, CRYAB, DGCR6, DOCK4, EGLN3, FAM117B, FOS, GOLGA7B, GRIN2D, GSTM3, HLA-E, HSPA2, IL17D, LDLRAD4, MAP1A, MAPK12, METRN, MZT2A, NEFH, PCNX1, PSORS1C1, R3HCC1L, SAMD4A, SLC68A1, SPAG5, STK39, SV2A, TM6SF1, TMEM108

Column: 41537_2024_439_MOESM2_ESM.xlsx-Supplementary_Data_File_S8-Unnamed_291
Genes (28): ABAT, ACOT7, AGAP2, ARHGEF25, CDIN1, CMC4, FAM171A1, FRMD8, GRIA2, HOXD10, ICAM1, MAFB, MLLT11, NECAP1, RAI14, RNF32, SDC3, SELENOP, SEMA7A, SLC7A5, SMARCD3, SOCS1, SOX2, SYNPO, TCTN2, TM4SF19, TRAF5, ZBED8

Column: 41537_2024_439_MOESM2_ESM.xlsx-Supplementary_Data_File_S8-Unnamed_292
Genes (33): ABCA2, AKR1B1, ASPHD1, ATOSB, BCAN, BEST1, C19orf12, CDH13, CDRT4, DHFR2, EPB41L1, ERO1A, FANCF, FILIP1, HOMER1, HSPB8, IGIP, METRN, METTL26, NPM1, PCDHB14, POLN, PSME3IP1, RGS4, S100A16, SLF2, SPIRE2, SPPL3, SULT4A1, TAF1D, TGM2, TRMT9B, WDR1

Column: 41537_2024_439_MOESM2_ESM.xlsx-Supplementary_Data_File_S8-Unnamed_293
Genes (35): AIFM3, ARHGEF25, BUD23, CCDC177, CD4, CHST1, CORO2B, DEFA4, DIRAS3, DNAJC6, DXO, EPHA8, ERAP2, FBXL7, FZD1, GAD1, GJC1, GRK2, HOPX, JRK, LIN28B, MAPKBP1, PAQR7, PLPP2, PRAG1, PTPA, RAB41, RRAD, SLC30A4, SPATA21, SYBU, TCEAL5, TCP11, TMEM178A, VHL

Column: 41537_2024_439_MOESM2_ESM.xlsx-Supplementary_Data_File_S8-Unnamed_294
Genes (34): ABCC8, ACTL6B, ARGLU1, ATP4A, CABYR, CAMK2B, CHAC1, CNP, CSF1, DDAH1, DPH7, ESS2, FAM187A, FBXW7, FSCN1, GAS7, GCK, GPALPP1, INAFM1, KIAA2013, KRTAP19-3, MLLT11, NDUFA11, NOCT, PCNX2, PRRC2A, PSMC3, RDH11, RPS4Y1, SNX25, STKLD1, TENM3, UQCC3, ZNF488

Column: 41537_2024_439_MOESM2_ESM.xlsx-Supplementary_Data_File_S8-Unnamed_295
Genes (34): AKR1C2, ARX, ASPHD1, C10orf67, CACNG4, CAV1, CCDC134, CD72, CDH23, CENPK, CNTNAP1, CPD, CRIP2, FAXDC2, GLS2, GSTM1, IRS1, KANSL1L, KIF26B, LNX1, MLLT1, NAP1L3, NSMF, OR52I1, PNMA8A, R3HCC1L, SF3B6, SLC6A8, SMARCD3, SOX8, STAT5A, TLCD5, TMCC2, TONSL

Column: 41537_2024_439_MOESM2_ESM.xlsx-Supplementary_Data_File_S8-Unnamed_296
Genes (31): ACOT7, AK7, ARNT2, B4GALT5, CCDC174, CCDC85B, CDC5L, CNN1, CYP2D6, FBLN2, GDPD1, HBA2, IGF2, NAP1L3, ODAM, PCDH11X, PCSK2, PLGRKT, PNMA8B, PODXL2, PPP3CC, PXDC1, RGS5, SELENOH, SELENOS, SOX2, TAFA5, TAGLN, TEN1, TIMP4, TMEM204

Column: 41537_2024_439_MOESM2_ESM.xlsx-Supplementary_Data_File_S8-Unnamed_297
Genes (32): ACTA2, ADORA2B, AVPI1, BLTP1, CACNB2, CAMKV, CAP2, CCHCR1, CLIP3, CORO6, DXO, DYNLL1, FKBP1B, FNDC4, GAREM1, H1-5, LRIT1, MAF, MEAK7, MED18, METTL26, PPP1R1A, PRKAR1B, PTPA, PTPRN2, RPRD1A, SH3GL3, SLC25A23, SMIM12, SYNPR, THEM6, XXYLT1

Column: 41537_2024_439_MOESM2_ESM.xlsx-Supplementary_Data_File_S8-Unnamed_298
Genes (27): ACBD6, ACTA1, ARL17A, CDH9, CES2, CUL4A, GNAO1, HLA-DRA, IGIP, LINGO1, LMTK1, MYL9, NAT16, NLGN2, NSF, OR10G7, PCDHB14, PHLDA3, PLXNB1, RRAGB, RTL10, SLF1, TIMP3, TMEM126A, TOP2A, UNC5B, WRNIP1

Column: 41537_2024_439_MOESM2_ESM.xlsx-Supplementary_Data_File_S8-Unnamed_299
Genes (37): ADGRA2, ARPP19, BCL2L1, C1orf216, CAMKK1, CBARP, CDH24, CDKN2D, CHD3, CHGB, CHI3L2, CHRNE, COPS9, CRLF1, EEF2KMT, ELAVL2, FABP3, FNDC4, FOXF2, HAUS5, HR, IDS, LGI3, LNP1, MAP2, MFAP3L, MTERF4, MYRF, NECAP1, PRKCB, SF3B6, SUGP1, SUPT20H, TAGLN, TEKT2, ZSWIM5, ZZZ3

Column: 41537_2024_439_MOESM2_ESM.xlsx-Supplementary_Data_File_S8-Unnamed_300
Genes (32): AADAT, ACTC1, ADGRB2, ALDH4A1, BLOC1S5, CAMK2B, ELK1, ENHO, FIMP1, GRM1, IL17D, KCNE5, KITLG, LAMA5, LRP11, MEX3A, MLLT11, MYH11, NGFR, NIPA1, PANK1, PRODH, PSORS1C2, SEMA6B, SLC25A18, SORCS1, TIMP3, TMEM151B, TUBB2A, UQCC5, VSIR, XKR4

Column: 41537_2024_439_MOESM2_ESM.xlsx-Supplementary_Data_File_S8-Unnamed_301
Genes (30): ACTL6B, C18orf54, CES3, CFAP73, CLASP2, CNTN1, COL9A3, DCXR, DNALI1, EEF2KMT, EFEMP1, HAPLN2, HRH3, IL1R1, IRGM, JADE1, MAX, MCRS1, MEAK7, MED9, NELFA, PNMA8A, SELENOH, SERPINI1, SMCHD1, SNAP91, SOX2, SOX6, WFS1, ZDHHC1

Column: 41537_2024_439_MOESM2_ESM.xlsx-Supplementary_Data_File_S8-Unnamed_302
Genes (34): ADAP1, AP1B1, CD44, CHI3L1, COL23A1, COL27A1, CTTN, DERL2, FSCN1, GRIP1, GUCY1A1, HOOK1, HSF4, KCNH2, KHDC1, KLHDC8A, LNX1, MASP1, MSRA, NWD2, PTGDS, RBM42, RDH11, RNF185, SCN1B, SLC4A3, SLC6A12, SLC6A17, SNPH, SQLE, TANGO2, TCEAL5, UNC5B, ZSWIM8

Column: 41537_2024_439_MOESM2_ESM.xlsx-Supplementary_Data_File_S8-Unnamed_303
Genes (30): ACP2, BICRA, CAND2, CAV1, CCL4, CEND1, DUSP14, ERBB2, FOXD4, FSCN1, HSD11B1L, IL17D, KCNJ9, NCAM1, PCDHGC3, PEG3, PLGRKT, PPARD, RAB3B, SAMD14, SCN2A, SLC1A2, SMIM12, THBS3, TKTL1, TPP2, UQCC3, VAMP1, WASF1, ZNF695

Column: 41537_2024_439_MOESM2_ESM.xlsx-Supplementary_Data_File_S8-Unnamed_304
Genes (31): ABAT, ABCA2, AKAP8L, ALAS2, AP2A1, CD200, CDC7, COL9A2, DHRS3, EEIG1, ETV1, GPER1, H3C4, INKA2, KDM7A, LRRC4B, NHERF2, NOP53, NPPA, NRXN1, NT5C3A, OR13C4, PAK1, RGCC, SCN1B, SLC6A17, SSC5D, SYNPO2, TAFA5, VPS50, ZACN

Column: 41537_2024_439_MOESM2_ESM.xlsx-Supplementary_Data_File_S8-Unnamed_305
Genes (30): ADGRF5, AIFM3, APBA2, ASPHD1, ATP13A2, BEX5, CDC34, CIITA, DPF3, ERBIN, FOXO4, IGLON5, KLRG1, MOXD1, NAA38, NCAPG, OR13C5, PCDHA4, PDGFC, PIK3R2, PLAC9, PPP2R3A, PRRT2, PSAT1, PTPRZ1, STX1A, STX1B, TMEM151A, TMEM278, TRIM15

Column: 41537_2024_439_MOESM2_ESM.xlsx-Supplementary_Data_File_S8-Unnamed_306
Genes (30): COLGALT2, CSNK1A1L, ELAVL3, ERBIN, FABP7, GOLGA8B, H1-10, H2BC5, HLA-DPB1, KRTAP21-1, LMO3, LRRK2, MAL2, MYCL, NAP1L3, NSF, OR13C8, PCDHA6, PCGF5, PHACTR3, PHB2, PKD1, PYGM, SERPINE2, SLC27A4, SOX2, SPOCK1, WASF3, WDHD1, ZSWIM5

Column: 41537_2024_439_MOESM2_ESM.xlsx-Supplementary_Data_File_S8-Unnamed_307
Genes (28): AFAP1L2, AKR1C1, CADPS2, CERS1, CNTFR, COPS9, ENKD1, FNDC4, H2BC21, HAP1, ITGB5, JPH3, KCNAB2, LIFR, LIMCH1, LIMK1, MAPK11, NSF, NSG1, PLS1, RAF1, SMURF2, SUSD6, SYBU, TESPA1, TMEM178A, WDR45, ZNF229

Column: 41537_2024_439_MOESM2_ESM.xlsx-Supplementary_Data_File_S8-Unnamed_308
Genes (29): ABAT, ABHD8, ASS1, BMP7, CIART, CMYA5, CRYM, ELFN1, ETFRF1, EVI2A, EXOC3, GRK3, H4C9, HOXD9, HSPA4, IFITM10, JPH3, KCNJ10, MAL, NF2, OBSL1, PIGZ, RALYL, SLC25A18, TMOD2, TTC9C, WASF3, WDR83OS, ZNF385A

Column: 41537_2024_439_MOESM2_ESM.xlsx-Supplementary_Data_File_S8-Unnamed_309
Genes (30): ADCY9, AIFM3, CASZ1, CPT1A, DUSP14, GPR162, ID4, MAPT, MEF2C, NECAB2, NHSL1, NYNRIN, PRKCB, PRRC2A, PUDP, RAP1GDS1, ROM1, RPH3A, RPS4Y1, RSRP1, SDHA, SHROOM2, SIGLEC11, SLC44A5, ST3GAL4, TCEAL6, TMEM160, TOB1, TRABD, WDFY3

Column: 41537_2024_439_MOESM2_ESM.xlsx-Supplementary_Data_File_S8-Unnamed_310
Genes (29): ATCAY, ATG13, CCDC85B, CIBAR1, CRIP2, CSTB, CXCR4, DHCR24, EPB41L4B, ERMN, GRIN3A, LYPD5, MINDY1, MMD, ODR4, PDLIM2, PTPRN2, RARA, REXO4, S100A16, SLC6A1, SPATA21, SPIN3, SULT4A1, SV2A, TFPT, TLE1, ZBTB7A, ZNF239

Column: 41537_2024_439_MOESM2_ESM.xlsx-Supplementary_Data_File_S8-Unnamed_311
Genes (35): AHSA1, ALDH7A1, CDK5R1, CENPS-CORT, DUSP26, ELAVL3, ELOVL7, FOXG1, FOXP4, GOLGA7B, IGF1, KCNN1, LAP3, LMTK1, NAA38, NOG, PCMTD2, PCNX2, PHYHIPL, PIP4P2, PTH1R, RESF1, RNF208, SERPINF1, SLC24A5, SLC2A1, SLC44A5, SLC6A1, SLCO2B1, SOX15, TPPP, TRIM68, VAT1L, ZEB1, ZNF667

Column: 41537_2024_439_MOESM2_ESM.xlsx-Supplementary_Data_File_S8-Unnamed_312
Genes (32): ADGRF5, AGPAT4, AIF1L, ARFIP2, ARHGEF25, CEP164, CHRM2, ESD, FGF2, GBP2, GLDC, HDAC1, HSPB8, INA, ITGB5, KHK, MLF1, PSMG1, PTPRN, RAB6B, RACK1, RING1, SELENOH, SEMA3F, SF3B6, SLC6A12, TCEA1, TCEAL7, TLE1, TMEM35B, VIRMA, YJEFN3

Column: 41537_2024_439_MOESM2_ESM.xlsx-Supplementary_Data_File_S8-Unnamed_313
Genes (31): AKNAD1, ATP5F1B, C4orf36, CABP1, CD74, CDK5R2, CIBAR1, CMSS1, COL27A1, COL6A1, ESS2, FYCO1, GAP43, ITGB5, KIAA0513, LHFPL6, MAOB, MTARC2, NANOS1, NDUFAF5, SHTN1, SLC6A12, SLC8A1, SMAD1, SPOCK1, SUPT16H, TMSB15A, TOM1L1, TYRO3, WASF3, ZNF385A

Column: 41537_2024_439_MOESM2_ESM.xlsx-Supplementary_Data_File_S8-Unnamed_314
Genes (28): ADCY6, ADGRG1, CAMKK1, CAVIN3, CD4, CLPTM1L, CRYGD, DLX2, ELAVL3, EVA1B, GAS7, GASK1B, GOT2, GPATCH4, GPC1, HLA-DRA, IL17D, ITGB5, JAKMIP1, KCNJ11, NEIL3, PARP2, PCDHB14, PHF1, PLPP3, SMARCC1, TCEAL5, TPD52L1

Column: 41537_2024_439_MOESM2_ESM.xlsx-Supplementary_Data_File_S8-Unnamed_315
Genes (32): ABHD10, ABHD8, ACVR1, AMN, C17orf100, CERS1, CLIP2, CNDP1, COL9A2, CSPG5, DAB2, EEF1AKMT2, EPB41L1, ERBB4, H1-10, HLA-DPA1, LIFR, LRRTM1, NAALADL2, NLGN2, NMNAT2, PIANP, PTPA, PXDC1, RASAL2, SLC1A1, SPP1, TAGLN3, TLCD3B, TMEM121B, TMEM151A, TRIM28

Column: 41537_2024_439_MOESM2_ESM.xlsx-Supplementary_Data_File_S8-Unnamed_316
Genes (29): CBL, CHRNB4, CTNND2, DDAH2, E2F2, ELFN2, GATM, GOLGA8B, HLA-DRB1, HSD11B2, IRS1, JAG2, MALSU1, MAPT, MED23, MED8, NECAP1, OR13C3, OSBPL8, PDPR, PHF1, PSD, RMDN3, SCG3, SH3KBP1, SLC8A1, STMN4, TMPRSS15, TRIM2

Column: 41537_2024_439_MOESM2_ESM.xlsx-Supplementary_Data_File_S8-Unnamed_317
Genes (32): ABR, AFG3L2, APOC1, CASKIN1, CEP55, CHI3L1, CHST1, CNTFR, DXO, E2F1, EFHD1, FABP3, GRM5, H1-10, INKA2, KCNT1, KHK, NDN, NDUFAF5, NDUFB6, NRIP2, PACRG, PAQR8, PCNX4, RASSF7, RNF157, SLC12A2, SLC6A8, SYT7, VAV1, WNK3, ZBTB10

Column: 41537_2024_439_MOESM2_ESM.xlsx-Supplementary_Data_File_S8-Unnamed_318
Genes (29): ADGRB2, ASCL1, CCNA2, CD22, CDKN2D, CHEK2, CNTFR, CYP17A1, DNALI1, FLRT3, GZMM, HSPA1A, L3HYPDH, MFNG, MLLT11, NDUFS2, NKD1, NRSN2, OPALIN, PALM2AKAP2, PLCG1, SCAF4, SIRT5, SOX15, STK32B, STRA6, TMEM130, TPD52L1, TUBB3

Column: 41537_2024_439_MOESM2_ESM.xlsx-Supplementary_Data_File_S8-Unnamed_319
Genes (29): ACSBG1, AKR1B1, BCAT1, C1orf56, CACNG7, CDK5R1, CDK7, CHDH, CKS1B, DNAJA3, E2F1, GRIN1, HFE, HSPA2, KDM4C, MAPK1, MAPK8IP2, NRCAM, OXLD1, PANX2, PAXBP1, PIANP, PTPRN2, RAB23, SH3PXD2B, SLC1A1, SYNM, TTYH1, USP2

Column: 41537_2024_439_MOESM2_ESM.xlsx-Supplementary_Data_File_S8-Unnamed_320
Genes (29): ARFGEF3, BMERB1, CASQ1, CAV1, CELF3, CEP290, CSRP1, CSTB, HOXD1, HSD17B6, IGFBP3, ITPKA, MAGOH, MFAP3L, NAPEPLD, POLR2A, R3HCC1L, SCN1B, SCN4B, SLC8A3, SLCO1A2, SNAP91, SYNPO, TGFBR1, TUBB6, VSTM2L, WFS1, YARS1, ZNF667

Column: 41537_2024_439_MOESM2_ESM.xlsx-Supplementary_Data_File_S8-Unnamed_321
Genes (28): ABCF2, AFF3, AURKB, CCDC181, COXFA4, CRIP2, DCXR, DNMT3A, FAM241B, FANCF, FOLH1, GRB14, HRH3, MTERF3, NDUFS7, NTRK2, PDE2A, PIBF1, PRKAR1B, S100A1, SCG3, SNPH, ST3GAL5, SUSD6, SYK, TNS2, ZNF385A, ZNF883

Column: 41537_2024_439_MOESM2_ESM.xlsx-Supplementary_Data_File_S8-Unnamed_322
Genes (26): ADAMTS13, ADAMTS4, ALDOC, BRCA2, CERS1, DNAJC6, ESYT1, H1-10, IL6ST, LIMA1, LMO4, MAPRE3, PLEKHA6, PRPF19, RACK1, SCG3, SLC4A3, SRGAP2B, SSX2IP, STMN4, SV2A, TCEAL7, THNSL1, TLCD5, TMEM200C, WASF3

Column: 41537_2024_439_MOESM2_ESM.xlsx-Supplementary_Data_File_S8-Unnamed_323
Genes (28): ANKRD11, BROX, CHAF1A, CLU, FBN3, GNAO1, HNRNPK, ID4, INSYN1, JAG2, MAL, NPY1R, NRCAM, OR51D1, PKIB, PRRC2A, RAMP1, RASGRP2, RITA1, RRP12, SETX, SF3B6, SLC15A2, SOX2, SPTBN2, SRGAP2C, TNNT1, TYRO3

Column: 41537_2024_439_MOESM2_ESM.xlsx-Supplementary_Data_File_S8-Unnamed_324
Genes (31): CLIP3, COQ8A, CPNE5, CPNE6, DIO2, ENKD1, EXO1, H1-10, HES1, HSPB1, IQSEC3, KLHL2, NAA38, NACC2, NFS1, PPP1R14C, PPT2, RAD54L, RND2, SAPCD2, SCN4B, SLA, SORBS2, SPECC1L, SPTBN2, TCEAL9, TEP1, THSD7A, TSSK2, VCPKMT, VWA1

Column: 41537_2024_439_MOESM2_ESM.xlsx-Supplementary_Data_File_S8-Unnamed_325
Genes (27): ADGRA2, ALDOA, ATP2B2, B4GALNT4, CELSR1, CLIP2, CRIP2, CTNND2, ENPP5, GAS7, KAT2A, KCNJ11, LRRC17, NAPEPLD, NDRG2, NSD3, OPALIN, PFKM, PTK2B, PTPRN, SCAND3, SIX5, SLC15A2, SPECC1, TMOD2, UGT8, ZIM3

Column: 41537_2024_439_MOESM2_ESM.xlsx-Supplementary_Data_File_S8-Unnamed_326
Genes (31): ACAD8, BSG, CCNB1, CHN1, CNTNAP1, CRYAB, CYP4X1, DNALI1, DSG2, EZH2, FSCN1, H3C13, HSPA1A, IQGAP2, KIF26B, MESD, NAPEPLD, NCAM1, NEIL3, PNMA8A, PPP1R9A, PRKCG, PSD3, SELENOM, SERPINF1, SH3BGR, SH3GL3, SULT4A1, TAFA5, TRAPPC13, USP9Y

Column: 41537_2024_439_MOESM2_ESM.xlsx-Supplementary_Data_File_S8-Unnamed_327
Genes (32): ABHD17A, AP5S1, CEMP1, CENPE, CHRNA7, CORO2B, CTNNB1, DNAJC6, DPYSL3, EPN3, GCHFR, GRAMD2B, HDGFL3, HSPB8, KCNJ16, LY6H, MFSD2A, NDUFA10, NHERF2, PHACTR3, PRRC2A, PTCH1, SELENOM, SF3B6, TGFBR2, TPPP, TRABD, TRIM3, UBE2C, ZBTB47, ZNF667, ZNF839

Column: 41537_2024_439_MOESM2_ESM.xlsx-Supplementary_Data_File_S8-Unnamed_328
Genes (31): ADCY6, ADGRG1, ARNT2, CEMP1, CHI3L1, CHST3, CLASP2, COMMD9, CXCR5, DUSP10, EVX2, FBXO2, FMNL2, GPATCH11, HLA-C, KRT19, MAP1LC3A, MEIS3, NLGN2, OLFM1, PPP1R16B, PRR11, RPP25, SDE2, SH3BP2, SLC6A11, SPNS2, TEF, TMEM178A, TXLNG, ZNF839

Column: 41537_2024_439_MOESM2_ESM.xlsx-Supplementary_Data_File_S8-Unnamed_329
Genes (31): ACKR1, ADCYAP1R1, CA10, CCNA2, CDC25C, CELSR1, DEFA3, DIAPH3, ETNPPL, HDAC11, HENMT1, KANK2, KCNIP2, KCNJ10, LDHD, MIDEAS, MTA3, NR1D1, PHF1, PNMT, PXDC1, SIAH2, SIRT2, SUSD6, TESC, TMEM178A, TMEM31, TRAPPC12, UNC5A, UQCC1, UXS1

Column: 41537_2024_439_MOESM2_ESM.xlsx-Supplementary_Data_File_S8-Unnamed_330
Genes (33): ADGRA2, AKAP5, BCAS4, BORCS8, CCDC88B, CDT1, CENPA, CENPE, CHST1, COBL, DNER, EFNA2, ENPP5, FAM131B, FGF1, GABBR2, HBA2, KCMF1, LAT, LDAH, LGI3, NOS2, OLFM1, OR51E1, PEG10, RGS5, SPIDR, SPRY4, SYN1, SYT7, TMCC2, UBE2C, ZNF709

Column: 41537_2024_439_MOESM2_ESM.xlsx-Supplementary_Data_File_S8-Unnamed_331
Genes (29): ADCYAP1R1, ARHGAP32, ARRB2, BOD1L1, CASKIN1, CD22, DRD2, DTL, EPB41L5, GSKIP, KCTD13, KLHL41, LPCAT4, MAGEH1, MTA1, PLEKHH1, PSD2, RHOBTB2, RPS4Y1, RSPH14, S100B, SLC25A23, SLCO5A1, SOX8, TEKT2, TEKTIP1, TUBB6, VAV2, WNT7B

Column: 41537_2024_439_MOESM2_ESM.xlsx-Supplementary_Data_File_S8-Unnamed_332
Genes (28): ADGRB2, ARMC7, CDC25A, CDR2L, DEPP1, DOCK2, FKBP14, GNAO1, GUCY2C, HCN2, HNF4A, INKA1, ITGA7, LRCH1, MLF1, PRKACB, PRKCG, PRRT1, PTPRZ1, RAPGEF2, RGN, RMP64, SLC25A22, SLC44A5, SPIDR, SPX, TCEAL7, TRIP13

Column: 41537_2024_439_MOESM2_ESM.xlsx-Supplementary_Data_File_S8-Unnamed_333
Genes (25): ABHD16A, AK5, ALDH4A1, CDC6, CDCA7, CSDC2, DIRAS1, ELAVL3, FAM187A, HSPA9, MAGI2, MCF2L, NANOG, OSBPL6, PADI2, PHF1, PRKCB, PSRC1, RNF5, SELENOO, SNCG, SPNS2, TRAPPC5, YES1, ZSWIM5

Column: 41537_2024_439_MOESM2_ESM.xlsx-Supplementary_Data_File_S8-Unnamed_334
Genes (32): ADGRA1, AGO2, AKR1B1, ALDH4A1, ATP5PF, BIRC5, CD36, CHGB, DNER, EEF2KMT, FGFR3, GABRD, GLIPR2, HEYL, HTR2A, KIF4B, MTG2, NDC1, NEK2, PGAM5, PKIA, RIOK2, SERPINB8, SH2B2, SLC6A8, SLC7A5, SOX10, SPNS2, STK11, SYN2, TAPBPL, UQCC3

Column: 41537_2024_439_MOESM2_ESM.xlsx-Supplementary_Data_File_S8-Unnamed_335
Genes (31): ABHD8, ADPRM, BCAT1, BCL7C, BMP7, COPS9, FBXL7, FNDC5, FSCN1, GAD2, GFAP, GNB3, GOLGA7B, GPER1, LDLRAD4, MED17, NLGN2, NLK, OR52B4, PCP4, PHACTR3, PODXL2, PXDN, RPL10, RXRB, SEMA3A, SLC35E2B, SNCA, TENM2, TLNRD1, TOP2A

Column: 41537_2024_439_MOESM2_ESM.xlsx-Supplementary_Data_File_S8-Unnamed_336
Genes (31): ASPHD1, ATP6V1B2, CNTN2, EEF1A2, GP6, GPC1, GPR37L1, GTSE1, HDGFL3, HOPX, IFIT3, KALRN, KCNJ4, KIF2C, LCOR, MAPT, PBX2, PHF1, RMP64, RNF208, SH2B2, SH3PXD2B, SOWAHA, SPATC1L, STK4, SYNE4, TEAD1, TUBB2B, TYRO3, WFDC1, ZSWIM5

Column: 41537_2024_439_MOESM2_ESM.xlsx-Supplementary_Data_File_S8-Unnamed_337
Genes (29): ADCYAP1R1, B2M, CCDC85B, CDC20, CLDN5, CLIP2, CORO2B, CRIP2, CWF19L2, DXO, ENKD1, HUNK, KLHL29, LPL, MAPK8IP2, MMP24, OSBPL3, PAIP2B, PDS5B, PPP6R2, RDH11, SCRT1, SH3BGR, SIRT1, TCEAL9, TENM1, THEM6, TP53BP2, TRAPPC12

Column: 41537_2024_439_MOESM2_ESM.xlsx-Supplementary_Data_File_S8-Unnamed_338
Genes (27): ADAP1, ASF1B, BRME1, C14orf93, CACNG4, CDK1, DBNDD1, DEFA5, FAM50B, HLA-B, MMD, NRG3, PNMA8A, PROX1, PRRC2A, PSD2, PTPRZ1, RPS4Y1, SETD7, SLF1, SP1, SPOCK1, STXBP1, TAC3, TVP23A, ZBTB14, ZBTB9

Column: 41537_2024_439_MOESM2_ESM.xlsx-Supplementary_Data_File_S8-Unnamed_339
Genes (28): AGPAT1, ARHGEF26, ASPHD1, ASPNAT, CASQ1, CCNA2, CDK18, EPS8, GAL3ST4, HEPACAM, MDC1, METRN, NT5C3A, PCDH7, PSMB8, REL, RETREG1, SERPINI1, SLC25A23, SPINT2, SPX, STAG3, SV2A, TNS2, TRAPPC13, TRIM21, ZNF35, ZSCAN5A

Column: 41537_2024_439_MOESM2_ESM.xlsx-Supplementary_Data_File_S8-Unnamed_340
Genes (30): B4GALNT4, BOD1L1, CHEK1, CLPTM1L, FAM171A1, FOXN4, GPSM1, H2AC25, HEXB, HILPDA, ITGA7, KMT2C, LETMD1, LHFPL6, MTERF4, NAP1L2, NR2F1, OMG, PLAAT4, PNMA8A, PPP4C, PTPRN2, RCAN2, RNF111, SNCG, SOWAHA, STK26, TMEM131L, TNFRSF1B, ZSCAN1

Column: 41537_2024_439_MOESM2_ESM.xlsx-Supplementary_Data_File_S8-Unnamed_341
Genes (27): CAMK4, CCDC85B, CNTFR, CRABP1, CRYGD, CSNK1A1L, E2F8, ENPP5, FGF1, HACD3, HAPLN2, LARP6, MAEA, MLC1, NRSN2, NUF2, NXF1, PCK2, PDE2A, PTH1R, SHANK3, SORCS3, STAG3, STIMATE, SURF2, TBP, TUBB3

Column: 41537_2024_439_MOESM2_ESM.xlsx-Supplementary_Data_File_S8-Unnamed_342
Genes (34): ADGRF5, AFAP1L2, AMACR, ANO3, ASB6, AURKA, BAIAP3, BLM, CPLANE2, DDX6, DGCR6, DPYSL3, GPC1, HAPLN4, HEPACAM, HMBOX1, KCNA4, KRTAP20-2, LAMB1, LIPE, MAPK8, METTL26, MPST, NAP1L3, PCDHB2, PKIA, RASSF2, RASSF5, SH3GL3, STMN4, TSPAN5, WASF3, YAP1, ZBTB20

Column: 41537_2024_439_MOESM2_ESM.xlsx-Supplementary_Data_File_S8-Unnamed_343
Genes (32): ANP32D, APOC1, BMERB1, C1orf216, CACNG7, CDCA8, CRABP1, DNAJC12, DUSP19, EED, EFCAB14, ENO3, GON7, HOXC11, KRTAP21-2, LLGL1, NECAB2, PARVA, PDE3A, PER3, PRODH, PTPRZ1, RNF5, RPP25, SEZ6, SHANK3, SLC8A1, SNRNP70, STIL, TM4SF1, TMEM151B, TRAPPC13

Column: 41537_2024_439_MOESM2_ESM.xlsx-Supplementary_Data_File_S8-Unnamed_344
Genes (25): AKR1B1, ANO3, B4GALNT4, BDH1, CERS1, DHRS3, DNM1L, DTNA, ELAVL3, FANCA, GSK3A, HAPLN3, KIF11, LGI4, MAPK8IP2, PHF1, PPP2R5C, RND2, SNPH, SPZ1, STAC2, SURF4, TMEM35A, VSIR, ZFYVE9

Column: 41537_2024_439_MOESM2_ESM.xlsx-Supplementary_Data_File_S8-Unnamed_345
Genes (26): B3GAT1, BAK1, C14orf132, CALB1, COL5A3, ELN, ETS2, FGFR3, FIRRM, FMNL2, KCNJ10, KIF2C, KRTAP20-3, LYNX1, MAP3K5, MCC, PARD6G, PHF1, PNMA8B, PXDC1, SERPINE2, SORBS2, TBC1D25, TYRO3, WASF3, ZSCAN18

Column: 41537_2024_439_MOESM2_ESM.xlsx-Supplementary_Data_File_S8-Unnamed_346
Genes (33): ATOSA, BHLHE41, CABYR, CAMK2A, CARMIL3, CDK16, CEP170B, CLSTN3, CPQ, CSPG5, CSTB, DNAAF2, ELOB, GJC1, HOMER2, ITIH2, KRTAP20-4, MAPKBP1, MCM2, NEBL, OLFML3, PCDHGC3, PDGFB, PHYHIPL, RAB40B, RSRP1, SFRP1, SKA3, SLC2A1, SMAD7, TMEM181, ZFP28, ZNF512B
